Source: Rummagene, which extracts columns of genes from supplementary tables. Genes are given as human symbols even where the study used another organism, and not in the table's order.

Genes (131): ACADSB ACO1 ACOT1 ACSL1 ADAM23 ADIPOQ AGPAT3 AKR1C3 AQP3 AR ARRDC3 ASNS ATF4 ATP5MC3 BCAT2 BNIP3 CAPG CARS1 CDH1 CDO1 CEBPG CISD1 COX4I2 CP CS CYGB DDIT3 DECR1 DLD DNAJB6 DUOX1 EGLN2 EGR1 ENO3 ETV4 EZH2 FABP4 FH FNDC5 FOXO4 FTL G6PD GABARAPL1 GCH1 GDF15 GOT1 GPT2 GSK3B HCAR1 HELLS HILPDA HNF4A HSD17B11 IDH2 IL6 INTS2 ISCU JDP2 KLHL24 LONP1 MAP3K5 MAPKAP1 MFN2 MGST1 MIB2 MICU1 MIOX MLLT1 MPC1 MUC1 NDRG1 NFS1 NNMT NOX4 NQO1 NR4A1 NUPR1 PARP1 PARP12 PARP16 PARP6 PCK2 PDSS2 PEX10 PEX12 PGRMC1 PHKG2 PIR PLIN4 PML PPARA PPP1R13L PRKAA2 PROK2 PRR5 PSAT1 PTPN18 PTPN6 RARRES2 RPTOR SAT1 SESN2 SIAH2 SIRT3 SIRT6 SLC16A1 SLC1A5 SLC25A28 SLC2A12 SLC2A3 SLC2A6 SLC38A1 SLC3A2 SLC7A5 SMG9 SMPD1 SRC SREBF2 SRSF9 TFR2 TGFBR1 TIMP1 TMSB4X TRIB2 TRIB3 TSC22D3 TXN VDAC2 VDR VLDLR WIPI1
Column: mmc1.xlsx-All_DEFRGs-DEFRGs

Paper: PMC11388749
